Paper: PMC11193767
Source: Rummagene, which extracts columns of genes from supplementary tables. Genes are given as human symbols even where the study used another organism, and not in the table's order.

Column: 41420_2024_Article_2032.nxml-Table_1-Differentially_Expressed_Genes_DEG
Genes (106): TMEM181 TMEM200A KCNQ3 GPR55 LYPD3 ATP2B2 VSNL1 TNFSF18 INAVA PCDH19 ARRDC4 WNT5A DAPK1 IKZF2 NAV2 PXDN PHYHD1 MNS1 NFIB SAMD11 TACSTD2 RGS16 GJA3 TRAPPC9 VGLL3 FOXA2 NRIP1 NAPRT SNAP25 ZNF704 NECTIN4 LCN2 CPLX1 ANXA10 NR2F1 FRMD4B RBPMS TMEM154 SULT1A4 KLF7 GPAT3 DPP4 CRYBG1 HNF4A SLC17A9 SRGAP1 GGT5 ZNF585B MEF2C STYK1 LOC102723553 ARHGEF10L NAV3 EZR CEMIP MYRIP PDE4B ALDH8A1 TRPV2 NT5E RGS2 ADGRF1 ANKRD22 ILDR2 GARIN5A PCOLCE2 TULP4 SLCO3A1 RTN4RL1 NRP2 MGLL DYNLT1 GREB1L PKIB CAMKV SLC5A5 GPD1 CCN3 GTF2H5 SYTL3 TLL1 TRHDE CACNB4 LPAR1 STK39 ARHGAP29 SLC16A6 TNFRSF10C FRMPD3 SULF2 CD24 LGR4 RNF43 ZNF595 PLXNA2 IL18 CLMP PALLD SERPING1 APOBEC3G RUNX2 LRRC8A B3GALT5 HKDC1 RBP1 SYT13

Column: 41420_2024_Article_2032.nxml-Table_1-Unnamed_1
Genes (107): FRMD4B GPAT3 GPR55 ARHGAP29 SYTL3 SERPING1 ZNF595 NRIP1 KLF7 NR2F1 LGR4 NT5E LOC102723553 NECTIN4 PLXNA2 STYK1 ATP2B2 DPP4 RGS16 PHYHD1 CCN3 DYNLT1 PDE4B CAMKV ADGRF1 B3GALT5 APOBEC3G WNT5A NAV2 TNFSF18 RBP1 RUNX2 TMEM200A DAPK1 CD24 CACNB4 SYT13 TMEM181 VSNL1 ZNF585B GARIN5A MEF2C ANXA10 ARHGEF10L TULP4 VGLL3 SAMD11 ALDH8A1 IKZF2 GGT5 GJA3 SLC5A5 TLL1 STK39 CLMP TNFRSF10C RNF43 LRRC8A PKIB CEMIP PXDN KCNQ3 NAPRT NRP2 INAVA MGLL ARRDC4 TRHDE GTF2H5 ILDR2 SLC16A6 TACSTD2 EZR MNS1 PALLD LYPD3 ANKRD22 CRYBG1 SLCO3A1 FOXA2 RGS2 LPAR1 HKDC1 NFIB ZNF704 GPD1 GREB1L FRMPD3 SRGAP1 NAV3 TRPV2 RBPMS MECOM PCDH19 TMEM154 SLC17A9 CPLX1 SNAP25 SULF2 IL18 HNF4A RTN4RL1 MYRIP TRAPPC9 SULT1A4 PCOLCE2 LCN2

Column: 41420_2024_Article_2032.nxml-Table_3-Protein
Genes (119): RAB23 EFR3B ALDH3A2 SNX1 AHNAK NDRG1 LRRC8C IFIT5 AKAP12 CCDC88A DLG1 ACBD3 EPB41L2 SUGT1 TMPO VRK2 PEAK1 PKN2 PLEKHA5 VAPB FCHO2 PHACTR4 GPRIN1 ANKS1A WIPI2 KIDINS220 LRRC8B LRBA RAI14 GAPVD1 ZFYVE9 ADD2 ARHGAP21 CIP2A SLC6A15 ERBIN NDC1 IGF2R IRS2 PTPN13 ZC3HAV1 NUMB JPH1 ESYT1 DHRS13 PREB SCRIB LLGL1 CDKAL1 CLINT1 LBR OSBPL8 DST SNAP23 ATP2B1 EPB41 DSC2 RUVBL1 SLC39A10 STIM1 ADD3 GAB1 NSDHL SEPTIN9 ABCC5 CLCC1 RICTOR MYO6 SH3D19 WDR45B MACF1 CTNND1 NUMBL SLC3A2 EPB41L3 ZFYVE16 TOR1AIP1 UBE2J1 RASAL2 EFR3A WWOX OCLN EPS15 ROR2 DSG2 ZDHHC5 VANGL1 SPTAN1 USP6NL LRRC8D GOLGB1 GJA1 SLC38A1 SRPRA LRRC7 TTK PPFIBP1 RAPGEF6 SLC26A6 NECTIN2 STAMBP STEAP3 PAK4 LSG1 PSD3 YKT6 MACO1 PTPN1 ARHGAP39 AFDN ABR FASN LSR TACC1 UTRN FERMT2 SEC24B UBIAD1 FNDC3A
